Paper: PMC7339164
Gene lists read by software from the paper's tables and supplementary files (Rummagene). Names were converted to human gene symbols, whatever the organism studied; row order is not kept.

Column: CJP2-6-215-s001.docx-0-Antibody
Caption: Full details of all methods, including statistical analyses, are provided in the **supplementary material**  Figure S1 Example of quantification verification Figure S2. Association of fibroblast surface protein (FSP) with the presence of angiomyolipoma Table S1. Antibodies and antigen retrieval conditions Table S2. Marker reactivity across tissue samples Table S3. Median coefficient of variation in lowest and highest LAM histology score Table S4. Median coefficient of variation by sample type Table S5. Median nodule marker reactivity in lung function tertiles Table S6. Marker reactivity according to phenotype Table S7. Association of nodule marker reactivity with prospective loss of lung function Table S8. Marker reactivity according to rapamycin response  Click here for additional data file
Genes (6): PDPN SMN1 PCNA VEGFD PMEL CXCL1
